Paper: PMC7576993
Source: Rummagene, which extracts columns of genes from supplementary tables. Genes are given as human symbols even where the study used another organism, and not in the table's order.

Column: ol-20-06-12158.nxml--Gene
Caption: which is recommended in the National Comprehensive Cancer Network guidelines and the aforementioned studies (**Table II**)  Susceptibility genes and recommended starting ages for surveillance of hereditary cancer syndromesHDGCLSJPSPJSFAPHBC
Genes (17): APC BMPR1A CDH1 CTNNA1 DOT1L EPCAM FBXO24 INSR MAP3K6 MLH1 MSH2 MSH6 MSR1 PMS2 PRSS1 SMAD4 STK11
